Paper: PMC9464213 (part 2 of 2)
Source: Rummagene, which extracts columns of genes from supplementary tables. Genes are given as human symbols even where the study used another organism, and not in the table's order.

Column: 41467_2022_33063_MOESM9_ESM.xlsx-IgG_peptides-gene_name
Caption: endogenous protein (RIME) experiments38 as being able to immunoprecipitate cross-linked BNC2 (Supplementary Data File **6**)  Supplementary Data 6
Genes (1556): PSMD14 VAT1 TOMM20 CUTA SLC7A1 COMMD2 S100P LDHA PDXDC1 TRMT10C DDX21 HSDL1 HADHA PSMA3 SNX12 PFDN2 ARHGAP1 EIF4G2 HADHB LIN7C RPS12 DDX17 THAP5 PEBP1 DNAJB11 NAP1L1 MYDGF ANXA4 MYL12A CPSF3 MVP PDLIM1 MTREX B4GALT4 LASP1 EIF4A1 PPIE IPO7 SNRPC NONO GAMT MINDY3 DDX19A RPS3 ATP5F1C DYNC1I2 ATP1A1 SRSF4 H2BC11 PSMC2 SFPQ AGFG1 FLNC PREP PAFAH1B1 STRBP CSNK2A1 GSTM4 MIF DSG2 HSPA6 NOMO3 EIF5B BCLAF1 MOGS FABP5 TSFM PCBD1 NEMF AGPS TUBB4B PRPSAP1 CHAF1A SAR1A SLC25A12 ANP32E PSMA2 CASP14 AKAP12 SLC25A3 EIF3M S100A6 TRIM28 CLPTM1L MDH2 CCN1 HSP90AA1 A2M HMGB1 RPL21 SRSF1 SCFD1 RRBP1 NOL8 PDXK H1-5 RUVBL2 IPO4 FASTKD4 AP2B1 CPS1 NSDHL EXOSC9 PARK7 EDC3 PRKAG1 LAS1L SMARCC2 CAPRIN1 EVI5L TTLL12 PSMB5 BLVRA BAG2 ACOT9 CHMP4B HRNR YTHDF3 MRPL1 ZMPSTE24 UBE4B UROD NOC3L DBR1 NOB1 MTA2 PKP3 RPL17 DLD ATP5PO ADSS2 UHRF1 RRM1 AIMP1 JUP MSH2 GEMIN4 ANP32B ACTN4 CCT7 CNN2 SNRPG EXOSC4 TRIP13 EFHD2 MYH4 MAD2L1 HNRNPH3 TFG RAB6A CHORDC1 PFKL TM9SF2 GFPT1 SNRPA1 FAU NUDT5 MGST1 SMARCC1 RTRAF DDX39B ACO1 CLPB CHD4 DIDO1 STAT3 MAP2K1 OSBPL1A RPL18 RAB14 RPL23A VDAC2 PSMC1 ARAP1 NEB CMTR1 UFSP2 SRSF5 LAMB1 ARCN1 NPEPL1 PNP MCM7 SBDS PSMD2 VIRMA S100A10 UTP18 ESYT2 DNAJA1 PLA2G4A TMPO SET SETD7 C4A HMGN2 SERPINA1 TKFC RAB3D TBL3 NAPRT SLC16A1 MSI2 SPTAN1 METTL16 ACTR2 CAD ZNF326 RBPJ HSD17B12 FUBP1 TFRC CSE1L ESD PSMB3 UGGT1 PAFAH1B3 RPL12 MRPS9 RTN4 TJP1 HNRNPUL2 HSP90B1 CUL4A GSTK1 PRKDC SF3B1 NNMT NDRG1 KNTC1 H1-10 FARSB CPNE8 EIF3G STAT5A PEF1 PPCS RACK1 DHX9 AP2A1 TARDBP PRTFDC1 PPP4R1 MRPL12 RIF1 PAK2 RPL4 PPP2CB SEPHS1 SLC7A5 TUBA1B HPDL NUP214 SMS PC ARF3 PWP1 USP11 DHCR24 FKBP10 CDC73 CD55 MSN SEL1L ROBO1 NAMPT UBA3 C1QBP NUP133 GLS LGALS3 PNPT1 CARS2 GGH ATP5PB MACROD1 RPLP0 IPO9 SDF4 GET4 RALY RPS10 HNRNPL GALE HMGCS1 OR4D2 PSMD7 SMYD1 SERPINB1 PIR SEPTIN11 SCD HDGF RPS24 NUDC PLCB3 RBM10 INPPL1 LRPPRC OAT MYH10 TPD52 CFL1 MYG1 WDR1 SNRNP40 ARHGDIA DDX6 NPLOC4 RPF1 RBM39 GSK3B MORF4L2 UBR2 ZC3H15 FAM3C BZW1 UMPS SRP72 MAT2A USP39 RALB WDR70 HSPH1 AP1B1 DDX23 CLINT1 PTBP1 PPA1 FASN ST13 AIP EIF3F RNPS1 CPT1A RNPEP U2SURP GTF3C4 TMED9 BLVRB UBE2K DEK RPA1 SFXN1 COPG1 KIF20B EFEMP1 RPS19 ARHGAP17 SERPINH1 DNAJC11 SNRNP70 TUBA4A KPNA3 ATP5PD DSP GART ALYREF TFAM RO60 IFI16 SMU1 PBRM1 NOP58 HSPA8 TFCP2 IARS1 GPI RBM12 EMG1 LAP3 UBLCP1 IMMT TUBB4A P4HA1 SLC25A6 FH ABCF1 LOC102724594 TPM1 KPNB1 CXCL12 PFN1 FAHD2B RPS20 ARL1 NIP7 RAB1B DNAJB1 MTX2 TRA2A RCC1 MAP2K6 SF3B4 EIF3L NTMT1 GLMN RPL31 SF3A1 GTPBP4 U2AF2 PDIA6 CYC1 DPYSL4 EIF3D AP2A2 CDC5L RPS16 PSMD1 YWHAG FXR1 ATAD3C RAB15 HSPB1 DHCR7 TNC USP14 MATR3 GALK1 IARS2 HNRNPC BYSL BTF3L4 ATXN2L SNRPA SPAG5 PELP1 RPS6KA3 ALPP AHCY SRI ACTN1 MYOT EEF1B2 PGK1 PYGM IGLL5 GALNT2 SLC25A10 RPL9 DEGS1 DDX18 ACADM HSPA1A RBM25 GSTT2 SMARCA2 DDOST STXBP1 RPL30 EIF2S1 RAB11A ARPC1B ASS1 EIF5A HNRNPDL MRE11 HUWE1 TIMP3 ABCB7 DERA ATL3 SEPTIN6 FKBP5 PRPF38B TOR1AIP2 UBA1 OSGEP DDX39A HSP90AB1 ANXA6 PSAT1 VCP RCC2 MCAM RPS3A CKMT1A HNRNPD GEMIN5 ABCD3 VDAC3 RAB18 CRYZ PGAM2 NIFK EMD XPO5 TMEM161A TP53BP1 RPS7 RPS6 TSR1 MCM4 ANP32A TPI1 PLP2 CALU NAT10 CCT2 TOP1 HNRNPA3 RPL38 MAP4 STMN1 GANAB APEH RPS9 GMPS L2HGDH RPL6 EIF4G1 AKR1C3 IREB2 SAFB TMED2 SLU7 TPT1 ALDOA STT3A MCM2 SRP68 SLK COTL1 LTA4H SRSF6 COPA NDUFS1 RPL8 PPIA AARS1 CSDE1 USP7 TUBA8 PPIB ABCF2 INTS1 ACSL4 PLOD1 ASF1A VPS26A CKMT2 CASP8 SCIN EIF4A3 VRK1 EGFR SHCBP1 DKC1 GPS1 CAPZB TNNT1 PFKP RFK DAG1 RANGAP1 TOP2A PARP1 RECQL NPEPPS EPPK1 SUPT16H AGK SNRNP200 HEATR3 CA3 MYH7 DNMT1 ANXA11 CAP1 GOT2 CAPN1 RPL37A LACTB2 APMAP TWF2 SLC25A13 RPN1 OR4A15 GPD1L DDB1 EIF3I VPS35 CHID1 PSMC6 XPO7 PRDX4 HSD17B10 BRIX1 TYMS EEF1A2 RAD1 NT5C2 EIF3K LGMN OGFOD1 PDE1A PDS5B ESRRA PMPCA MYO1E ORC4 LRPAP1 DDX55 HM13 RFC1 CLASP2 RPL13A WASHC5 DHX15 EIF1AY MTRR EXOC6B M6PR RAB5C RAB7A SSR1 DBNL OTUB1 DDX47 PLIN3 WDR3 AHCYL1 ACTN3 ERH TMEM126A RPS4X HSPA9 PCMT1 FSCN1 TUBB IDH3A PTPN11 PPP1R8 CYFIP1 UBE2Z NXT2 ATRX UBE2N PAK4 DSG1 PPP3CB SFN HLA-C DAZAP1 ANXA2 HPRT1 NADK2 MAGOH RCN1 SDHA CARHSP1 FKBP1A SRSF2 PPP6R3 AP1G1 RPS6KB2 YWHAH FLNB CSRP1 MYOM1 GSDME PTGR1 H3C15 TRAP1 SARNP PGM2 EEF1G ACIN1 SEPTIN7 CD44 UBR4 UBFD1 SNRPD1 SOD2 RPLP2 ALDH1B1 NCAPG RRP12 PI4K2A NUP160 DROSHA SCYL1 ATP5ME PRPF40A CPSF1 VPS25 GLG1 TNPO1 CMPK1 RPL7 CENPV PABPC1 ABCE1 SNRPE PDHA1 BAG6 NAA15 YBX3 USO1 TPM2 PRIM2 CFAP298 H1-4 CASQ1 RAD23B PHGDH PDIA3 ATP6AP2 NCBP1 UGDH ARL8A HSPA5 ATIC RPL35 TP53I3 TIMM13 CKB SRSF10 ANLN PSMB6 ELP1 DDX20 PSMA5 RPS8 ATP9A SEPTIN9 TMED7 UFL1 RAN NACA HINT1 NUDCD1 TMEM214 EEF2 HCCS HNRNPA1 AKR1B1 BCAT2 HLTF NDUFB10 UTP6 DIAPH1 CARS1 PRDX2 CLTC AK2 RPAP3 PUS7 YARS2 AP3M1 BTF3 GLRX3 HK2 KIF5B PRMT5 PIP4K2C TFB2M LMNB2 HAT1 HSPA4L RAB1A STX4 NUCLEOLIN STK25 KDELR3 DIS3 GSTM3 TOMM40 NASP DPYSL2 PTCD3 PHB1 HNRNPK PSME2 G3BP1 FHL1 SYNJ2BP SF1 PSME1 EXOSC8 ENO2 EFTUD2 MAOB CDK2 OXSR1 CARM1 SND1 HNRNPH2 UQCRFS1 KHSRP PTGFRN SNRPD2 EIF3E ARMCX3 CIRBP VPS16 SRP14 SEC31A METAP2 PEPD GNA12 RAB34 EIF4A2 EIF4H CLUH SORD STOML2 HSD17B4 SRP9 LIG1 H2AZ1 RRP9 CAVIN1 DARS2 EPRS1 ATP2A1 MRPL58 UGP2 CLNS1A IWS1 PAFAH1B2 THUMPD1 PRDX5 BSG CCT4 NME2 AIMP2 PKM GABPA MBNL1 SUPT5H RPL3 NDRG3 NOL9 UBA2 ASNS GNAS KCNAB2 TXNRD1 ACTB RHOA MYH14 TM9SF3 XPO1 PSMB7 STIP1 IQGAP1 SMAD3 RPL11 NXT1 PICALM UQCRC2 CEP83 RAB5B AP1M1 RBM14 KHDRBS1 CWC22 GDI2 TMEM43 PSMC3 HBS1L SMARCA5 ALDOC SRRT CUL4B STT3B YIF1B SSR4 MYBBP1A SEC13 POLR2A DDX1 HNRNPA0 P4HB FKBP4 SNU13 AP3D1 ECI2 HYOU1 RPN2 CLIC1 RTCB ATXN10 P4HA2 RPL15 PPP1R13L CELF1 PSMD11 CTBP2 DDX46 TUBB2B RNMT PRMT1 PRKAR1A ISOC1 LIMA1 HSPD1 ACTR1A SERPINB6 NPM1 DCTPP1 FMNL1 RSL1D1 ADH5 PSMD8 PPP2R5E DNAJC13 CAPNS1 IDH1 TNNT3 EEF1D EML2 EEA1 TWF1 HK1 PCBP1 TXNDC17 TSLIG3A LAMP1 ATR HACD3 NAP1L4 ACAA2 IGF2R ILF3 RPL19 LRRC47 FKBP2 TBCA RPS17 ACSL3 NOC2L MTMR2 MYL11 IMPA2 RAB5A RAD21 TGM2 PAICS LDLR MYL12B IPO8 SYAP1 RGPD3 RPS15A HSPA1L HIBCH PRKCI TIPRL CTNNBL1 IDH2 CPSF6 ELAVL1 RPL32 SEC22B PIN1 NSUN2 PAK1IP1 ITGB1 TTC9C SKP1 CDK1 SF3B3 SRSF7 S100A9 MAPK3 VARS1 PUM3 PON2 OXCT1 NSF SF3B6 MKI67 PCYOX1 SRRM2 NME1 PCBP2 EIF3J AIFM1 PPP2R1A P3H1 RPS11 MTUS1 PGM1 CS MYH13 ERGIC3 LIG3 RPL10 CSK EXOC4 SLC26A6 TLN1 H1-0 CYB5B HNRNPU HP ATP5F1A MYH3 SYMPK ANXA3 AHNAK IDI1 ENO3 CKAP4 SCARB2 EIF3B UNC45A FLOT2 FEN1 CMBL GTF3C3 MYH8 EIF3CL HEATR1 LUC7L2 NSA2 GSTO1 DMAP1 SNRPB CD276 PSMC5 GNL3 NCOA5 ARF4 ACOT13 MYH9 ASCC3 MYH2 PAF1 DNM2 LDHAL6B GNAI1 CBX3 ALDH7A1 POLD2 PSMD6 TNNC2 PSMD12 MYBPC2 EIF2B1 FKBP3 PSMD4 RWDD1 DSTN PPT1 KPNA2 ABHD10 PGD PFKM XPOT GNAI2 NUP205 VPS29 LCN1 PITPNB ACTC1 KPNA1 SNCA SEC63 STRAP VCL TRMT1L AKAP1 AMPD2 PLEC SMC1A CSTA PRPF19 RARS1 EXOC5 TAGLN2 GRPEL1 MT-ND2 WARS1 GSR DYNC1LI1 PSMA1 EMC3 ZCCHC17 ZKSCAN1 NOP2 RPSA ARHGEF1 VPS51 KLHDC4 MYH6 TTN AAR2 CAPZA1 ALDH4A1 RBBP7 CTR9 MCM5 G6PD NCKAP1 KPNA5 RPL34 HNRNPH1 PPP1R7 CCT3 HIGD2A API5 MMS19 ARPC2 EIF2S3 RBM8A FBL PRDX6 PSMA4 RAB2A XPO4 KDM1A PRXL2A CCT8 COPB1 MYL6B PDCD11 ERCC6L MYH11 NIBAN2 ATP5F1B HMOX1 YWHAB PIN4 HLA-A FN1 ACAT2 RPS21 RPL27 ETFA TNPO3 CTPS1 ITPR2 GNPDA1 RPL22 GOLPH3 RHOT1 HNRNPA2B1 LMNA MBLAC2 COLGALT1 RAB3GAP1 CIAPIN1 SHMT2 RPL18A HMGB2 CDKN2A GNAI3 PGAM1 MCM3 CBX1 GNE HNRNPM THRAP3 CNPY2 PRPF8 RUVBL1 COPB2 PPME1 KYNU YIF1A PPARGC1A LMO7 ESYT1 CCT6A ACOT7 H2BC12 UCHL3 MAP2K3 H2AC4 HSDL2 PSMD3 RALA PFDN6 DAB2 UBQLN1 ALPI SNRPD3 POLA2 UBE2A POLR1C AHSA1 CSNK2A2 DHRS4 ACACA EXOSC2 XRN2 PSMA6 ACTA1 IMP4 ACADVL NRDC PCNA WDR12 HNRNPUL1 TKT CDC42 TCP1 CD109 DNM1L ERLIN1 GCN1 VDAC1 FNTA PRPS2 DYNC1H1 IPO5 NIF3L1 EXOC1 NOL6 NDUFS3 HNRNPAB CP CCDC47 RPS2 PDLIM7 HSPE1 PPP6C TMEM97 COMMD10 COPS2 MLEC SRM ACLY MYL6 NCAPD2 DDX52 ENO1 GCDH RAP1GDS1 AP4M1 SPTBN1 INO80C MYOF PSMA7 CTTN ARMH3 DHX30 WDR82 TIAL1 EEF1A1 PRCP TRA2B ZC3HAV1 TUBB3 MCMBP NAA35 HNRNPF DRG1 PABPC4 L1CAM AZGP1 DYNC1LI2 SEC61A1 CTNNA1 MIX23 TOR1AIP1 TFIP11 CCDC124 CHRAC1 S100A4 MYO1C VBP1 VASP PIGK UPF1 SLC25A5 GBF1 NAPA ERCC6 S100A7 RPL7A DBI EIF3A LDHB SPECC1 CPSF7 MDH1 EEFSEC DTYMK CTSC AP2M1 PA2G4 NNT POLR2E FIS1 TMED5 GSPT1 MYL1 AATF HDLBP PSMB1 CLIC4 LMAN1 PTBP2 COPS6 RANBP6 KTN1 RPS28 H3C1 ILF2 YKT6 RPL13 ADISSP SEC11A SSBP1 NUP155 LARS1 HSPA4 RFX1 PLOD3 DDX3X UBXN7 PDCD6 NAA50 FDFT1 EEF1E1 SLC25A11 REXO2 DDRGK1 CMSS1 INF2 RPL29 FUBP3 SSRP1 NUMA1 ACTR1B GRWD1 FLNA SCCPDH GPD1 PRSS3 ATP5MG TPM3 UBE3A COPZ1 TUFM PYCR1 NUP98 TMED10 PSMC4 RNH1 ATP6V1E1 GNPNAT1 TUBB6 CCT5 RPS25 ANKFY1 LONP1 PM20D2 FKBP8 POLR2C RPS15 KPNA4 EMC2 ECE1 MTHFD1 NSL1 SNRPB2 PHB2 PRPSAP2 MYL2 ANXA1 RRAGA RAB13 ZNF24 H4C1 SERBP1 TMEM14C EP300 CANX RSRC1 SAP18 YWHAE DHRS4L2 PFAS SMC4 ARPC4 ACTN2 TUBA1C RBMX NUP188 GPD2 SAE1 NMT1 COPS7B MOB1B CALR RPL26 TUBA1A DNAJA3 RAB3A ARF5 CASP7 GRHPR RALYL RPL24 RPL7L1 RPS23 VIM RPLP1 ERO1A SRRM1 MYH1 PSMB2 ATP2B1 DNPH1 NOP56 ARFGAP1 GOT1 CRYAB PRPS1 PRKCSH SRPRA PUF60 YWHAZ NUP210 NXF1 UTP20 GORASP2 RAB33B RPL39 CDK5RAP3 GAPDH CPNE3 RPA3 NDUFS2 TARS1 AIFM2 OGT SYNCRIP THOC1 ARFIP1 GCLM STEAP4 SSB MCM6 COMMD1 AKR1C2 NUDT4B DDTL MYBPC1 IDE ACAT1 DPM1 CUL2 DUT XRCC5 KLHL41 PATL1 ATP6V1D ALDH18A1 MACROH2A1 H3-3A H2AC20 AKR7A2 TERF2IP KARS1 NANS APEX1 RPA2 LPCAT1 RDX MRPS10 DARS1 EZR GNB1L HADH XRCC6 COMT SCO1 RPL5 FTSJ3 ATP6V1A COASY PDHB NUDT21 MYO1B SPTBN2 DHX16 RPS5 CKAP5 CUL1 ECHS1 YWHAQ CAND1 STAG2 ETF1 NDUFAF3 NDUFV1 EIF2AK2 GSTM1 MGST3 CRELD1 PPP1CB S100A11 COPS4 SPCS3 DPP9 SNX1 STK38 USP9X WASF2 ATP2A2 STAT1 LMNB1 AGL FDPS VPS26B GMPR2 RPL10A SGPL1 PDCD6IP EIF3H MTOR ITPR3 APOO SLC25A4 ADSL GGPS1 GIT1 HNRNPR CBR1 UQCRC1 HCFC1 PLS3 SIGMAR1 THBS1 POR SLC3A2 PDCD4 IDH3G SUGT1 TNNC1 GDA BAZ1A CRKL EIF2B3 PRPF6 DDX5 SF3A3 PGP ECH1 SMC3 EXOC3 CSNK1A1 ORM1 EMC1 PABPN1 SRPRB CCAR1 CORO1C GTF2I STOM

Column: 41467_2022_33063_MOESM9_ESM.xlsx-BNC2_proteins-gene_name; 41467_2022_33063_MOESM9_ESM.xlsx-BNC2_peptides-gene_name
Caption: endogenous protein (RIME) experiments38 as being able to immunoprecipitate cross-linked BNC2 (Supplementary Data File **6**)  Supplementary Data 6
Genes (881): ERC1 NMT1 FLNB MAGI1 WASHC2A HNRNPU RRBP1 UBR2 GMPS KHSRP TNPO1 TRIM28 GOSR1 LATS2 HMGN2 COPG1 EXOC4 RBM3 KAZN AHNAK ERBIN ATP6V1B2 RPL5 VPS26C TPR STXBP1 CALM1 COL14A1 EIF3B LMO7 RPL27A KLC2 EZR BEND3 LRRC42 ACBD3 RBM25 ILK PRPSAP1 NCBP1 GTPBP1 SMARCAD1 COL12A1 H1-5 GNA12 NACA ZNF326 PPP1R12A KPNB1 PDXDC1 RPL6 EFTUD2 CHERP PPFIA1 CNN2 AP3D1 SF3A3 PIAS1 ANXA7 CAP1 TUBA1B STRN4 TMEM43 RAB33B IPO9 PRDX2 COL18A1 CHMP4B MAP4K4 SRM STRAP FSCN1 ACACA EIF3M HNRNPA0 THRAP3 EIF2S3 DNTTIP2 SYNE2 RPL10A CCDC124 RNH1 HNRNPF SERPINB3 MCRS1 LEMD3 LGALS3 RTCA CPSF7 S100A10 PTPN14 SCRIB KIF5B GNAI2 ARL1 CCT8 SMC4 SUB1 S100A7 PARS2 DYNC1H1 UGGT1 PAN3 IPO5 DNPEP CAPZA2 INTS6 CMPK1 DYM RPL37A TOP1 CSTF2 NDEL1 ACTR1A SLK ZDHHC13 STAT1 MTA1 DNM1L RAN TRIP6 CTNNB1 TRA2B CEP170 ATAD2 TSLIG2 CAV1 AIMP2 RAB2A RPS27L RBBP4 CCT5 NSUN2 WDR1 BAZ1B SWAP70 PPIE PAFAH1B1 CPSF6 ERP44 YAP1 COPZ1 TJP1 CTNNA1 NUDT21 CLIC1 KHDRBS1 PBRM1 RPL24 CCDC88A EIF4A1 NCOR2 HSPD1 AP2M1 RPL21 GATAD2B CBFB DDX50 CDSN FABP5 ARHGAP21 C5 SPTBN1 CP IMPA2 NAP1L1 ACTN1 ATP6V1E1 GOLGA4 KIF11 SEC22B AJUBA PDCD6 RTCB EIF3I PARK7 TGM3 DDX39B DUSP3 USP9Y HDLBP COPB2 FERMT2 RASSF8 DDX17 RAB5C EIF4B RHOC BANF1 H1-4 HS1BP3 DDX5 POLR2A CNOT12 PLOD2 HSP90AA1 ARF6 GCN1 TJP2 PRP4K FBL TES HSPA8 ZC3HAV1 PRDX5 ARHGEF18 DHX9 ARHGAP23 TUBA4B PRRC2A DSC3 MFN2 ACTR3 HSF1 CDKN2A P4HB RAB15 TSG101 HNRNPUL1 EIF4A2 ACLY PPME1 H3C15 DDOST SUPT16H FILIP1L SRSF9 RBM4 GEMIN4 RPS23 OGT NAP1L4 PSMC3 GMPR GFPT2 SUN2 TNNC2 SERBP1 RAI14 MAP4 PABPC1 UHRF1 ANXA11 HAT1 ENO1 JUP CSRP2 MTREX SRRM1 SUMO3 GANAB LNX2 CLTC XRCC6 RPS26 PRPF19 MYH14 VIM MSN TP53BP2 PC PPP2CB SRSF6 PTBP1 TOP2A MATR3 HSPB1 DDX20 RDX PAICS AP2A1 RTRAF RACK1 DCD PDIA3 FUBP3 ARPC2 RBM14 FLG STOML2 AHCY RAB7A ANXA2 RPL13A VPS35 CDK5RAP3 NUP160 FLNA RPL9 YES1 INTS3 ARAF DBNL COPA TNIK ACP1 VCP TGM1 RPS25 CKAP4 SRSF2 CFL1 TP53 CPNE1 AMPD2 UTP14A CDC73 AMOTL2 ARF4 KTN1 UACA FEN1 TRIP13 VDAC2 DPYSL2 LMNB2 SLC30A6 HMGB2 PPID DDX23 PPP1R13L POLR3D KIAA1217 TAF15 TMPO EIF4G1 POLR1C CSTF2T HNRNPAB PCBP2 SLTM COPB1 PPM1B SPAG5 CAPZB RNF20 EIF3G SERPINB12 CORO1C C2CD5 TRAF5 PPIA MYO1C DSP ARCN1 HSPA6 EEF1B2 SFPQ SHC1 EIF4H RPL14 MYEF2 AP3B1 FAM120A ACTC1 DPM1 AARS1 NONO HNRNPD STRIP1 ITGB1 PKP1 ATP5F1B DDX3X COLGALT1 DHX15 HOOK3 CCT6A RPS11 PDLIM5 SRSF1 STRN3 KCMF1 HNRNPK NXN FHL1 HMGN1 PHLDB2 HACD3 ARF3 LAP3 EEF1G PRPF40A NCKAP1 CCT4 DSTN C4A CDH11 TSLIG3A RPL15 RBBP7 LBR CORO1B TPM2 SEPTIN11 EEF1D DNAJC7 YWHAZ EIF6 HMGB1 CROCC SORD DSG1 CAPN1 IFI35 PLEC SUPT5H TPM3 AHNAK2 TRIM25 LASP1 DNAJC21 H1-10 YWHAB HNRNPA2B1 IDE GBE1 PXN DARS1 PARD3B MCM5 KLHL25 ZC3H7B MAGOH LDHAL6B SMU1 MCM7 ACIN1 TRAP1 TTF2 DSC1 ALDOA SNRNP200 CALML5 TKT CALML3 EIF1AY ACBD6 MYH9 FXR1 TANC2 H2BC12 SEPTIN7 PRKDC RPS3 TSN SND1 FLG2 MAGI2 NEDD1 UBXN1 SMC2 NF2 SRSF3 ANKFY1 TRIO TGM5 RPN1 ARF5 PKM MCM4 ZFPL1 QSOX1 PRKCA RPS15A RPL27 TMED7 SLC25A5 GEMIN5 RPS9 ELAVL1 PDLIM1 RPL22 FUBP1 OSTF1 TXLNA CHD4 TUBB3 TOR1AIP1 SRSF7 SSR4 ARAP1 CDR2 MPRIP CENPC PRKAA1 TRA2A LGALS7 HNRNPH2 RAB6A DRG1 IKZF2 SPECC1 HNRNPA1 EIF3F ARL6IP6 CALD1 FAF2 MYH10 LRP1 DDX21 DHCR24 LTA4H CNN3 EEF2 MIF MTA2 ACTA1 PKP2 LZTS1 CSRP1 HNRNPH1 TUBB6 LARS1 LUC7L2 RPL35 TARDBP SLURP2 TNS2 DIS3 PTPN11 PGK1 ANXA6 RPL8 RRM1 H2AC4 HNRNPR SUN1 LRRC59 NME2 YBX1 PYGB CDH2 NFIB PRKAR1A PLOD1 HSPA1L LMNB1 HOOK2 DPYSL3 LMNA ALYREF CAPZA1 RPS12 PCMT1 RPS24 OAS3 TSLIG3B NOP2 EIF3D PKP4 CUTA FKBP1A STX5 SMC1A ADPGK RPL28 BUB3 ACTN4 LZTS2 STAU1 CC2D1A VBP1 PCBP1 PFKM SAFB IQGAP1 MCM2 FHOD1 MAGI3 PRMT1 RPL13 INTS6L PLOD3 XRCC5 DSC2 NUP155 KIF4A G3BP1 PPP2R1A RPS10 DDX6 C3 PAN2 RPL4 TMED3 RUVBL1 RAB35 RPL34 PRDX4 HSF2 HRNR SKP1 TAF5 KPNA4 ANXA1 SNRPD1 FXR2 FN1 ACTBL2 B4GALNT1 AMOT ILF2 POLR3A UROD PALS1 ABLIM3 VPS51 PFKL VCL HSP90AB1 UTRN STOM RAPH1 CPNE3 PHF20L1 HSPA5 SRRT CRYAB BRD4 DHX30 WDR47 RPSA LPP FRMD4A TNPO3 LIN7A SNRPD3 RPL12 KIF13B RAB1B H2AZ1 IK CTBP1 DHX38 TUBB4B PCM1 RPS27 TUBG1 RPL7A NPM1 VPS26A PLA2G4B HES1 PALLD EMD PEBP1 RPL35A SEC23A SERPINB5 RNF214 MTHFD1 PFDN2 PRMT5 U2AF2 SNTB2 CLASP2 PPP1R21 NUP205 OTUB1 MACROH2A1 SRRM2 PRPF6 SF1 EIF3L KANSL3 MCM6 EIF3CL FLNC RBM6 ASS1 AFDN STIP1 UPF1 RPL29 PSPC1 RPL19 GNL1 CAPRIN1 CTPS1 YKT6 LATS1 TPM1 RAB11A RPL10 RBM10 XRN2 PPP2R5E RPS15 CCDC85C ASNS HNRNPH3 CTTNBP2NL DDX1 SRSF5 TUBA4A KIF1C DCAF7 TAGLN2 NOP58 PPP1CA LSM12 NR2F2 PKMYT1 PRDX6 STMN1 PLEKHA4 AMOTL1 PDCD6IP ARFGAP2 HNRNPL PARP1 CSNK2A1 STAT3 YWHAQ TNPO2 MYO18A ZC3H15 HNRNPC HNRNPM CPA4 LDHA CBX3 SERPINH1 TAGLN MYL12B ESD SSRP1 PRPF8 CDC42BPB PHGDH HSP90B1 TLN1 SMCHD1 MYL9 MBOAT7 PDLIM7 TIPRL TUBB4A ENAH EIF3A EIF5A HERC1 VAPA H4C1 PRPS2 NUMA1 EEF1A1 HSPA1A TBL2 MYH11 ABCF2 BAG3 CCT3 PLEKHA5 FASN RPS14 ILF3 ENO2 TRIM21 CTNND1 LMCD1 CIZ1 RPL23A SIPA1L3 INTS1 RAB21 PALM2AKAP2 HNRNPA3 FARP1 DDX46 GDI2 H2AC11 ABCE1 RNPS1 SRSF10 CEP83 RBMX SERPINA1 PPP2R2A SON NUP210 RFC5 IGF2BP2 IARS1 MYL12A RPS3A CNTRL CYTH3 EPRS1 GAPDH RPS8 PRKCI RPS7 EPPK1 PA2G4 FAU H2BC11 PDZD11 CSNK2B ACTB BSG S100A11 ARPC4 CUL1 RRM2 EIF4A3 RECQL MTCL1 RPL18 ANKRD52 CAMK2B PTPN21 KANSL1 NCOA5 HDAC1 ARG1 PAK4 TRIM26 RPL17 TLE3 COL1A1 APLF FAM50A SYNCRIP NOP56 KDM1A PIN1 LEMD2 NUCLEOLIN TUBB APPL2 CSDE1 SNX12 HYOU1 PLEKHA7 LIMD1 RPL11 KIRREL1 LGALS1 MYL6 STT3A CAVIN1 GOLGA3 BNC2 HRG PDS5B RPL7 DHX16 H2AX RPS13 CSE1L RPS20 DAZAP1 FKBP15 RFC3 KANSL2 BZW1 ZYX GOLGB1 SF3B1 SMC3 H2AC18 CTNNA2 PSAT1 RPL3 YWHAG YWHAE BNC1 MPDZ RPS6 PFN1 FRMD6 FUS NUP153 PARD3 RBM39 MCM3 RPS4X SEC11A RPS2

Column: 41467_2022_33063_MOESM11_ESM.xlsx-IgG_replicate1_proteins-gene_name; 41467_2022_33063_MOESM11_ESM.xlsx-IgG_replicate1_peptides-gene_name
Caption: BNC2 using an antibody qualified through rapid immunoprecipitation mass spectrometry of endogenous protein (RIME) experiments3**8**  Supplementary Data 8
Genes (24): NEK10 HSP90AB1 PRSS1 H2BC12 SLK HSPA1A YWHAB PKM H4C1 AP2B1 AP2A1 ACTA2 RPL29 PLP1 H1-5 ACTB RAB3A PHB2 EEF1A1 CSE1L SPECC1 TUBA3C HSPA8 H1-4

Column: 41467_2022_33063_MOESM11_ESM.xlsx-IgG_replicate2_proteins-gene_name; 41467_2022_33063_MOESM11_ESM.xlsx-IgG_replicate2_peptides-gene_name
Caption: BNC2 using an antibody qualified through rapid immunoprecipitation mass spectrometry of endogenous protein (RIME) experiments3**8**  Supplementary Data 8
Genes (26): HNRNPU HNRNPA1 HNRNPA2B1 VIM RPL18 MYH9 RPL9 H4C1 H2BC11 ANXA2 PKM TUBB TOP1 H1-5 MAP4 FAU H1-0 RPL27A H2AC20 H1-4 H2BC12 PRSS1 ACTB HNRNPC ACTA1 NUCLEOLIN

Column: 41467_2022_33063_MOESM11_ESM.xlsx-IgG_replicate3_proteins-gene_name; 41467_2022_33063_MOESM11_ESM.xlsx-IgG_replicate3_peptides-gene_name
Caption: BNC2 using an antibody qualified through rapid immunoprecipitation mass spectrometry of endogenous protein (RIME) experiments3**8**  Supplementary Data 8
Genes (51): NUCLEOLIN ANXA2 CAV1 H1-4 LMNB1 HNRNPC HSPA8 H4C1 H3C1 RPL18 HNRNPA2B1 PRSS1 MYH9 MAP4 RPL9 RPS26 LMNA HNRNPK VIM H2AC4 H2BC11 EEF1A1 H1-5 RPS8 TOP1 RPS15A TUBB IGLL5 H1-10 RPL13 FAU RAN RPL36 HNRNPD RPL23A PRSS3 ZCCHC17 HSPA6 ACTB RACK1 PRKAR1A ACTA1 EIF4A1 RPL27A DHX9 SERPINA1 FLNA ACTN4 HNRNPA1 PKM H1-2

Column: 41467_2022_33063_MOESM11_ESM.xlsx-BNC2_replicate1_proteins-gene_name; 41467_2022_33063_MOESM11_ESM.xlsx-BNC2_replicate1_peptides-gene_name
Caption: BNC2 using an antibody qualified through rapid immunoprecipitation mass spectrometry of endogenous protein (RIME) experiments3**8**  Supplementary Data 8
Genes (95): RPS7 SRSF4 FLNA RPL6 KIF5B PFN1 PNN LMNA AMOTL2 AMOTL1 GAPDH HNRNPR PRDX5 RNF214 SPECC1 ACTB HSPA8 AHNAK RPL23A MAP4 SRSF2 RPL4 RPS8 KHDRBS1 MTCL1 SERBP1 ERP44 AMPD2 KTN1 FEN1 STRN3 DDX5 NONO HNRNPK H2AC4 NUCLEOLIN CENPC HNRNPA1 FUS KHSRP SUMO3 MYH9 TRIM28 H1-4 PAICS RPL24 ZYX ANXA2 NF2 RBMX C3 PRSS1 CDR2 LIMD1 DDX17 HNRNPC LPP HSPA1A TRIP6 SLK H4C1 FLNC EIF4A1 DNTTIP2 HNRNPA3 HNRNPA2B1 FILIP1L CFL1 CIZ1 SAFB2 HNRNPM BNC2 RTCB SRSF3 HNRNPH1 H1-5 H2BC12 TJP1 RPL29 SERPINH1 NCOA5 NPM1 HYOU1 HNRNPU HMGB1 LASP1 CTNNB1 CALD1 EEF1A1 TMPO MATR3 LMNB2 RBM4 VIM LMNB1

Column: 41467_2022_33063_MOESM11_ESM.xlsx-BNC2_replicate2_proteins-gene_name; 41467_2022_33063_MOESM11_ESM.xlsx-BNC2_replicate2_peptides-gene_name
Caption: BNC2 using an antibody qualified through rapid immunoprecipitation mass spectrometry of endogenous protein (RIME) experiments3**8**  Supplementary Data 8
Genes (709): RBCK1 USP10 KPNB1 CTNNA1 RPL27 CNN2 GRB2 NAP1L1 MCM5 HRNR NEK7 RBBP4 CELF1 PABPC1 RBM3 WDR1 RPS13 PPFIA1 CRIP2 IGLL5 C5 C4A PRPF19 ACBD6 PLEKHA7 SLC9A6 NUMA1 AJUBA UTRN RPL35A CENPC COL12A1 RPS3A HERC1 LIMA1 RPL28 CPNE3 SUMO2 TRIM25 RPL21 LEMD3 VIM AP3B1 CNTRL CAPZB PRDX6 ARF3 FXR1 HSPA1A TRIP6 EIF4H TBL1XR1 DIP2B FASN CMPK1 ZC3H18 LPP LARP4 GOLGA4 FAF2 PDZD11 ABLIM3 FAM120A USP9X RTRAF COPA AP3D1 BNC2 HLTF RBM4B TRIO VCL TARDBP CPNE1 NEMF ARPC2 KIRREL1 AHCY RPL13 EIF4A3 PRP4K RALY MAGI1 CCT6A PLEC UCHL1 TOP2A H1-10 EIF4G3 ZC3H7A TPM2 TMPO NUCLEOLIN SYNCRIP FILIP1L MCM3 RPS6 TSLIG2 H1-5 CSE1L ABCF1 HNRNPA1 RPL22 TJP1 CNN1 TUBA4B HSPH1 EIF2S1 MAGOH CDH11 PAICS LIMD1 HACD3 RPL18A PDLIM7 GART EEF1G RBM10 ANXA1 TUBA1B DPYSL3 NEK10 SND1 PRPF40A STRAP PTBP1 RPL10 RAB15 CTNNB1 HNRNPK TRA2A TNIK CDR2 TRIP13 CYFIP1 INTS3 RBBP7 PXN CCT8 H1-2 H2AC4 RAI14 XRCC5 HSP90AB1 YWHAB XRCC6 SRSF10 STMN1 SSRP1 PALM2AKAP2 SPAG5 KTN1 DCTN1 TUBB RPL13A CENPI DARS1 CBX1 CAST NF2 KHSRP SF1 SRRM2 PHLDB2 EIF2S3 LSM12 MAP4 RPS23 PPP2CB CAVIN1 CNOT12 SPECC1 SPTBN1 CAP1 HSPB1 AHNAK YTHDF2 PRDX2 EEF1B2 SERPINH1 PSMC3 POLA2 EPRS1 GBE1 RPL17 DCAF7 H4C1 CAV1 CORO1C H2AZ1 KIF1C TAGLN2 PRKCI RPL6 RBMX TRAP1 IGF2BP2 PABPN1 EEF1A1 MACROH2A1 ERBIN MTA2 NDE1 MATR3 TP53BP2 PDAP1 CDH2 H2BC12 NUDT21 MYH11 SFN SRP68 HNRNPR SNRPD1 TUBB3 PRKAR1A RNF31 RPS7 SUPT5H UPF1 RPL9 EIF3G ARID5B PABPC4 MPDZ RPL4 FAU TSLIG3A SF3B3 SPTAN1 DNAJA1 ENO3 PCBP2 ACTN1 RPL36 GAPVD1 PPP1CA SIPA1L3 H2BC11 ERP44 NCOA5 SEPTIN11 ACLY RPS19 DYNC1H1 LATS2 LUC7L2 DHX15 GIT1 ATP6V1B2 AARS1 TIAL1 VPS26C KIF5B SEPTIN7 NOSIP MTCL1 RNH1 NCBP1 SLK TRIM26 PAWR PDLIM1 C3 TNPO3 DDX20 FHL1 PTPN14 ATXN2 CC2D1A FLNB GNA12 ALDOA LMNB2 FUBP1 YWHAZ SUB1 EIF5 WASHC4 TNC DHX9 UBAP2L DNM1L HSPA5 ZEB2 KANK2 ANKRD52 NMT1 KIF2A ELAVL1 AMPD2 SRSF7 RPL7 EIF2AK2 ZNF622 RPL18 DNAJB4 RAB6A LSG1 GATAD2B HNRNPF HNRNPU SAFB HP1BP3 ALYREF STRN4 SRSF1 TUBB4B TJP2 DRG1 TSLIG3B HSF2 HYOU1 TOR1AIP1 TUBB4A EIF4G1 GCN1 SF3B1 TGFB1I1 RPL3 HNRNPM RPL15 RPL27A CAMSAP2 CBR3 RPS8 LMO7 LIN7C HMGB1 YBX1 RRBP1 HDLBP MYL12B YWHAE DYNLL1 TRIM28 PCMT1 RPS15A RPL34 LIG3 IPO5 AFDN IKZF2 FN1 AHNAK2 FHL2 LMNB1 DPYSL2 ZC3H15 MAGED1 DDX17 ACTN2 POLR2A DDX5 UACA PPP1R12A RBM39 ANKFY1 HSP90AA1 RAB10 NAA30 ILF2 STIP1 STT3A RPL19 PDLIM5 LARS1 BCLAF1 STRN3 GATAD2A FKBP1A DDX3X PRMT1 PTBP2 CIT CNN3 RPL35 CSDE1 EIF5A PARD3B RPA1 ARIH2 EIF5B RPL8 RPL26 RAB33B RPL5 CDK5RAP3 COPG1 HABP4 KHDRBS1 SMC2 RASSF8 RPN1 SRSF2 LASP1 CAMK2B TUBB6 PPP2R1A RALYL MYH14 RPL11 NCOR2 PAFAH1B1 LMNA DDX6 RPS18 GEMIN5 ROCK2 G3BP1 STK3 PRRC2C DNTTIP2 SEC23A S100A11 PRSS1 CHD4 LEMD2 NONO ITGB6 HNRNPH3 MAPRE1 COL18A1 PRDX4 EBNA1BP2 RPL29 PARD3 PPME1 PSPC1 PPIA HNRNPUL1 SUN2 FEN1 RPS2 YWHAQ RPS4X CTTNBP2NL CKAP2 EIF3I CSRP2 MYO1E TUBB2A RNGTT PHGDH NACA ZC3H7B CCDC124 DHX16 RPL23A PALS1 RBM28 TOP1 LSM14B PC CSRP1 SRSF9 PALLD RTCB PURA SNRNP200 CAPN2 MSI2 BEND3 CFL1 CAPN1 RPL24 IGF2BP3 EIF3H SYNE2 PNN EIF3B EIF3F RPS14 PKM MACF1 RPS9 FAM50A SFPQ SMU1 CCT5 RAB5A FXR2 RPS26 SNRNP70 UBASH3B YTHDF3 ENAH EIF3E EFTUD2 CDKN2A PLEKHA5 HNRNPUL2 HNRNPC SMCHD1 TPM3 CKAP4 GNAT3 RAB35 RPL23 SEC22B HNRNPA0 PPP2R2A FERMT2 TLE4 SMC4 IQGAP1 ACP1 HSPA8 DDX39B ARHGEF18 SAMD4A GDI2 EIF2A EWSR1 RAN EIF4B HNRNPA2B1 FKBP3 LRRC59 MOV10 PFKL HNRNPA3 CALD1 SRSF3 MTA1 ENO1 PKP2 H1-4 DDX1 ZFYVE19 UBR2 RNF214 TPM1 MYLK HMGB2 HSPA6 TMEM214 RPS3 EMD GANAB CTTN MSN PLS3 EIF4A1 G3BP2 XRN2 RBM14 EZR FUBP3 EIF3L MAGI2 HSF1 DHX30 ZFR RPS16 RACK1 GAPDH HNRNPAB CAPZA1 GOPC ACTB RICTOR RANBP1 ACTN4 B4GALT4 FRMD6 ITGB1 RPL10A SUPT16H ILF3 CPSF6 SNRPD2 MYH10 RPS10 INTS1 H1-0 HNRNPDL ILK ACTC1 HNRNPH2 EIF3D RRM1 TAGLN PRKDC IARS1 INF2 RPS28 PKP4 PFN1 SRSF6 DLG5 VBP1 PRKCA CTNND1 EIF4A2 CLIC1 BTF3 NPM1 C2CD5 TLN1 FLNA FMR1 RPS27L PTPN23 FSCN1 RBM8A DEK ANXA6 RNPS1 CIZ1 CORO1B FLNC ANXA2 ZYX MYL6 MYO1C CAPZA2 ZFYVE16 ERC1 EIF6 BNC1 TRA2B STAU1 CNOT1 HSPA1L H3C1 RPL31 RPS21 SNRPD3 DNAJA2 RPS25 RPL14 ABCF2 RPS11 PCM1 HRG CTNNA2 RUVBL1 HNRNPL RPL32 ZNFX1 SRRT PPIE KIF13B AMOTL1 MTHFD1 TPM4 U2AF2 HNRNPH1 RPS27 RPL7A SBDS CUL4A TWF1 SRP14 EIF3CL CALM1 SERBP1 CETN3 STAT1 AMOTL2 EMG1 CAPRIN1 SPATS2L MYH9 RPS20 EDF1 STK4 ACTBL2 EIF2S2 RPL12 PRDX5 FKBP15 RPL37A NAT10 FUS DSTN ZC3HAV1 DHX57 PA2G4 PCBP1 EEF2 ADPGK HDAC1 TWF2 LNX2 CLTC AMOT EEF1D COLGALT1 KIF23 EEA1 PARP1 PRPF8 XPO1 HNRNPD EIF3A RSL1D1 JUP RPS24 COPB1 DOCK5 PDS5A LBR FBL RPSA YAP1 RPL38 NME1

Column: 41467_2022_33063_MOESM11_ESM.xlsx-BNC2_replicate3_proteins-gene_name; 41467_2022_33063_MOESM11_ESM.xlsx-BNC2_replicate3_peptides-gene_name
Caption: BNC2 using an antibody qualified through rapid immunoprecipitation mass spectrometry of endogenous protein (RIME) experiments3**8**  Supplementary Data 8
Genes (411): EEF2 C4A CNN3 MTCL1 GANAB SUPT16H RNH1 DDX5 CORO1B RPS7 PHLDB2 TCEA1 CNOT12 PPP1CA ACP1 RASSF8 FLNC CAPZB TMPO YWHAE RPL27 LPP IKZF2 TRIM25 RPL11 ANKFY1 H1-10 CAPZA2 EIF5A PLEKHA5 CLTC H4C1 PKP2 EIF2A TUBB4B MYL9 LASP1 CTNNB1 RPL14 GAPDH HNRNPA2B1 MYH9 RPS3 SRRT PRPF40A AHCY PARP1 STMN1 CIZ1 BCLAF1 RPS26 RPL22 RPS24 GOLGA4 RPL32 DDX39A FASN RPS16 PPP1R12A RPL18 MATR3 CHD4 YWHAB PPIA RAN DDX1 AMPD2 RPL3 NF2 STRN3 STAU1 KIF5B RPSA PPP2CB LIMD1 EIF4H KHSRP EIF4A3 B4GALT4 DARS1 FUS DDX3X RPL27A PNN LIN7C PARD3B LEMD3 SEPTIN7 RPL6 ACBD6 UTRN CDH2 EIF3A S100A11 PPME1 ERBIN FHL1 HNRNPL FLG2 PABPC1 PAICS PALS1 KHDRBS1 HNRNPK DHX30 H1-5 MOB4 CLIC1 MYH14 ILF3 HNRNPU PFN1 RPS20 AHNAK2 DHX9 PKM LMNA TRIP6 NCAPG HRNR MYL12B JUP NCOA5 TPM3 RPS3A TJP1 CALD1 RPL13 DYNC1H1 VPS26C RBBP4 SETSIP LMNB2 MPDZ ACTN1 ANXA1 TP53BP2 PKP4 IGF2BP2 CSRP1 AP3B1 RPL37A AMOT H1-0 EWSR1 HSPB1 LIG3 PARD3 CAP1 FHL2 GBE1 NAP1L1 EEF1A1 RPS14 HNRNPA0 HYOU1 YWHAQ ACTC1 CPNE3 RPN1 RPL8 TAGLN2 AARS1 FKBP3 LATS2 CSRP2 HNRNPC INTS3 RACK1 TUBA1B TOP2A VCL SIPA1L3 ERC1 TGFB1I1 HNRNPA3 COL12A1 CTNND1 U2AF2 YWHAG ANXA6 ACTN4 PLEKHA7 PCBP2 PRMT1 DNM1L HNRNPH1 RPL35A RPS6 RBM4 BNC2 SPTBN1 SRSF4 MAGI2 XPO1 ZFYVE16 NONO RPL29 COL18A1 PRDX2 RAB10 SFPQ MYH11 SRSF10 KTN1 LMO7 CAVIN1 PRKCA STIP1 LIMA1 HSP90AB1 PPP2R1A H1-4 RBMX PLEC EMD SLC9A6 ERP44 CENPC ACTB TPM1 THAP5 RTCB MTA2 EIF5B YBX1 SND1 FILIP1L TSLIG3B RPL21 WDR1 MYL6 CTTN DYNLL1 PIN1 MACROH2A1 CTNNA1 HDLBP CORO1C MAP4 TRIOBP LEMD2 SFN SRSF1 AJUBA SUMO2 RPL13A TPM4 H3C1 MAPRE1 RTRAF DPYSL2 VASP C3 NUCLEOLIN ANXA2 RPL17 IPO5 NEK10 TOP1 MAP4K4 RPL7 TUBB2A HRG LUC7L2 MCM3 HMGB1 RPL19 EIF3I ENO1 GEMIN4 SRSF9 FN1 FRMD6 MTHFD1 RPL31 RPL23A EIF3B CDR2 MSN TRAP1 HNRNPF FLNB RPS28 HSPA6 DNAJA1 TNPO1 ACTBL2 PHGDH FEN1 YWHAZ IGLL5 PTBP1 DDX17 HSPA1A RPS27L SUN2 ACLY EIF4A1 PDAP1 DBN1 CALM1 FERMT2 HSPA1L AP3D1 HSPA8 FLNA TUBB3 CMPK1 SEPTIN6 XRCC5 TJP2 HNRNPH3 AHNAK TRIM28 ILF2 PRKAR1A COLGALT1 RPS2 RAI14 LMNB1 CSE1L PDZD11 SRSF7 SMC4 SNRNP200 GDI2 RPS15A UPF1 BNC1 MYO18A PTPN14 RPS11 RNF214 CFL1 RPL24 EEF1G VIM CUL4A RRBP1 C5 DEK AMOTL2 STAT1 NACA COPA YAP1 AFDN DLG5 CAV1 CNN1 TRA2B SRSF2 SSRP1 ZC3H15 TUBA4B CNN2 HSPA5 SYNCRIP TUBB4A TAGLN MAGI1 XRCC6 C2CD5 AMOTL1 HNRNPM H2BC12 HNRNPA1 PRDX5 EZR TUBB BSG HSF1 HSP90AA1 RPL5 LARS1 H2AC4 UACA RPL9 H2BC11 ZYX ELAVL1 RRM1 NME1 CTTNBP2NL PRKDC PA2G4 DPYSL3 SMC2 HNRNPD TLN1 MYH10 RPS9 LBR TUBB6 PRSS1 RPL4 RPL7A DRG1 PDLIM5 PDLIM1 ABLIM3 PDLIM7 RPS8 HMGB2 TPM2 RPL15 SRRM2 RPL12 NPM1 ZC3H7B
